Paper: PMC5368269
Source: Rummagene, which extracts columns of genes from supplementary tables. Genes are given as human symbols even where the study used another organism, and not in the table's order.

Column: Table3.xlsx-validated_targets-Gene
Caption: 0.0018 and FDR = 7.67e-06, was found to be significantly DE (Table 2; Table **S3**)  Validated target genes of miR-10a-5p and miRNA-target mRNA expression correlation coefficients  Click here for additional data file
Genes (430): AGBL2, XPO7, XIAP, TTC7A, LRFN1, TGFB3, ARF3, MEAF6, PLA2G4A, SNX4, TENM3, TCF15, FAHD1, PIAS3, SFT2D2, CHDH, HSPA4, CDK8, SF3B4, IPCEF1, AMPD1, ATP1A2, UBXN7, SHBG, KIF21A, INTS2, ZNF460, ACVR2A, LRP3, TFPI, CDK19, BTAF1, SPECC1, SLC3A2, CRY2, ZNF574, COX7B, RPS29, RAB15, SLC26A2, TMEM170A, UBE2Z, AP5S1, DDX42, MYEF2, IGSF1, EEF2, EPHA4, HOXB3, TMT1A, MAPKAPK5, KIF3B, PHAX, GPCPD1, ALDH1A2, SIRAL2, GK5, CSGALNACT1, CHFR, PFAS, PWP1, FHL2, LSS, FAT2, SLC25A13, TRIM2, FAM168A, ZNF394, AGER, EBNA1BP2, PPP1R12A, ERLIN1, FEM1B, TMEM109, SNTB2, CNOT6, DDX54, FUS, RORA, PPP1R15B, PANX1, CNST, SLC2A3, ETS1, EPB41L2, TMEM106B, ODAD3, H3-5, FZD2, PYGL, RAPGEF2, PTPRG, SFRP1, SLC5A5, MBD1, PLA2G4F, MAP3K7, CHAF1B, NUP37, APOC3, CTNND1, MTF2, RPS9, UBE2D2, IER3IP1, E2F7, BIRC5, SUPT6H, SLC25A5, GRK6, USP11, FGFR1, HSPA8, GATAD2A, SERBP1, CLN8, RPS15A, MED12, NAP1L1, VDAC1, EHD4, ZFP30, FAM219B, NEK7, DPYSL2, TFAP2C, SCD, CHRNA5, ZNF280B, ARPC5, PPM1G, NR1D2, XPNPEP3, CARHSP1, COL6A2, RAB18, ARHGAP18, NDUFB5, RBM12B, TMED5, CFAP298, HSPA1B, LCA5, HNRNPF, C6orf89, TPM4, TIAM1, H3-3B, ZBTB10, ADPRS, EMB, SMCHD1, RNF2, OAZ1, NR2C2, ELOVL2, ARFGEF1, RRP1B, EIF1AD, NT5DC1, DUSP3, SON, TRPM7, BLTP2, NOP16, PUM2, COPA, ZC3H18, TMEM101, ADCY9, ANKRD33B, RESF1, OMA1, PAICS, ZFAND5, WDR77, SYNPO, ARMCX3, SLC11A2, NOB1, ANP32E, RAP2A, NT5DC3, RIOK2, ANO6, GOSR2, MAVS, NACC2, S1PR2, CNTLN, TRA2B, SLC24A4, MCTS1, CDC6, ABCB7, CUL3, CRLF3, HOXD13, WDR13, WEE1, BLOC1S5, MKNK2, EXTL3, ZNF445, BTRC, LHFPL4, JHY, ARSK, CRK, LIX1L, POU2F2, ATG3, SREBF1, API5, CHMP1B, KXD1, SLC41A3, IQCB1, CREB5, HIVEP3, NTMT1, TPI1, BCL2L11, MOB3C, KCTD11, PAFAH1B1, RNF123, ATP1B4, GALNT1, TASOR, MED1, ACOT13, EIF1, GEMIN5, SAPCD2, C2CD2, HK1, NOP2, MTR, AJUBA, ZNF708, USF2, LYPD6, HHIP, C12orf76, ACTG1, TAF15, SLC25A43, DGAT1, RPL15, ZNF618, NUP205, USP6NL, MRC2, ORC1, GORASP2, SRSF1, SYNJ1, GSS, PLSCR1, FUT1, MAPK8, ACAD8, ONECUT3, GLB1L3, GNAL, NOMO1, GLOD4, UBTF, RABL6, KLHDC8A, CPED1, CRIPT, GPR63, ID4, PIK3CG, USP9X, PSMD13, APRT, GOLGA8A, MCU, NF2, BCL2L13, POLR2A, RALBP1, MRPS14, COL4A2, MCPH1, CADM1, ERMN, MLNR, ZNF592, HLA-E, COL4A3, PABPC3, CFAP97D1, AMMECR1L, TENT4B, UBE3C, POLR2H, ZNF318, NCSTN, PARL, DVL3, ORAI2, ARHGAP19, LIMA1, PPFIBP1, EIF4H, BCR, RPRD1A, AMPD2, DNAJB1, KLHL6, ABCG2, TUBA1A, LILRA2, PABPC1, YES1, CD59, IRGQ, ADGRV1, PRDX2, HSP90AA1, SPARC, LAMC1, NDUFB6, EXOSC2, PTPRT, NPTX1, SFPQ, IGSF9B, URGCP, BORCS5, YOD1, UHRF1, CNKSR3, CENPL, B3GNT5, SORD, AXL, POC1A, PRRC2C, TRAPPC12, DLG4, PLA2G2C, BCKDK, CCNG1, SCAP, NUB1, RLIM, PDPK1, CHL1, POLR3A, KIAA1143, MTX3, ACAA1, FRRS1, C1GALT1, DVL1, WDR74, PTEN, CSNK2A1, ALKBH4, GTF3C2, KLHL23, CSRNP3, TSPAN33, UGDH, H6PD, CCS, CAB39L, DENND11, SF3B3, RTKN2, RBM17, PHF20, CMPK1, AHCY, FASN, CARD8, RNF213, PANK2, PLEKHB2, CYP8B1, CEP128, XRN1, MIS12, MSL3, HOXA3, ELOVL7, RIOK3, AQP12B, TMEM179B, PRPF8, PHB2, THUMPD1, LEMD3, RELN, NCOR2, ZNF629, TLE3, PSMB1, NIPSNAP2, PDK3, MSANTD1, TTYH3, ZNF502, E2F1, OPA3, RUNDC3B, GSR, HMGN2, SYMPK, ATP5PB, KANK1, BAMBI, LMBR1L, STT3A, ZNF223, UBN2, FBXO31, C5, ESPL1, ASB1, HOXA1, TIMM50, OCRL, NUDT4, TMEM127

Column: Table3.xlsx-miR-mRNA_correlation_coefficien-Gene; Table3.xlsx-High_miR-10a-Correlation_test_on_eBL_samples_with_Log2miR-10a_expression_10_Upper_half; Table3.xlsx-Low_miR-10a-Correlation_test_on_eBL_samples_with_Log2miR-10a_expression_10_Lower_half
Genes (247): CDC6, CRLF3, HSPA4, NDUFB6, DVL3, ACTG1, TENT4B, TIMM50, ANP32E, RNF123, UBE2D2, COX7B, MIS12, SAPCD2, ZNF318, SON, FAM219B, PAICS, C6orf89, NDUFB5, KXD1, SMCHD1, HSPA1B, USP9X, ZNF592, LEMD3, EXOSC2, BCL2L11, SLC25A13, SREBF1, ORC1, GSS, MED1, DNAJB1, ARF3, SYMPK, USP6NL, SCD, UBTF, MAPK8, CRK, THUMPD1, BLOC1S5, AMPD2, POLR2A, NUP205, PHF20, DDX42, TRA2B, APRT, CFAP298, OAZ1, NUB1, NCSTN, SLC3A2, CARD8, RABL6, EMB, GORASP2, MTR, FEM1B, PUM2, XRN1, ACOT13, RPS29, SLC25A5, PTEN, RNF213, RIOK2, CARHSP1, UBN2, ETS1, BCKDK, PSMD13, TMEM170A, H6PD, UBE2Z, GOSR2, MED12, GATAD2A, MAPKAPK5, DDX54, PANK2, HSP90AA1, FAM168A, STT3A, PAFAH1B1, POU2F2, RAP2A, SUPT6H, DVL1, RPS9, MAP3K7, OPA3, MCTS1, POLR2H, C1GALT1, SF3B4, MBD1, EXTL3, UBXN7, PIAS3, EIF1AD, TRPM7, SERBP1, SFT2D2, PRPF8, ZNF574, NIPSNAP2, RBM17, RPS15A, RBM12B, MDM2, BCL2L13, SNX4, HMGN2, H3-3B, XPNPEP3, CEP128, MKNK2, PPM1G, GTF3C2, MTF2, ERLIN1, MRPS14, RPL15, WDR74, TLE3, EHD4, MSL3, FUS, TMEM109, TMEM106B, CNST, GRK6, BTAF1, FASN, CUL3, EIF1, CDK19, ATG3, PLEKHB2, GPCPD1, NCOR2, ACAA1, BIRC5, POLR3A, WEE1, CMPK1, RRP1B, TTC7A, GLOD4, NOP2, MAVS, RIOK3, TASOR, NOMO1, CSNK2A1, API5, GEMIN5, SF3B3, ARFGEF1, INTS2, CHAF1B, NTMT1, ZNF394, TPI1, CCNG1, CRY2, TRAPPC12, PFAS, ASB1, NAP1L1, NUDT4, E2F1, PPP1R12A, FBXO31, UBE3C, COPA, EEF2, ZC3H18, BCR, TUBA1A, ARPC5, ARHGAP19, HSPA8, MCPH1, SNTB2, XPO7, NOB1, AHCY, SFPQ, XIAP, PWP1, ABCB7, TMED5, USF2, ORAI2, WDR77, RLIM, RALBP1, MEAF6, EBNA1BP2, PARL, KIAA1143, NUP37, PHB2, RESF1, SRSF1, BLTP2, IQCB1, DPYSL2, PRRC2C, CD59, WDR13, ATP5PB, ADPRS, SLC41A3, POC1A, AMMECR1L, YY1, KLHL6, GSR, PSMB1, PHAX, CHMP1B, RPRD1A, ZFAND5, PIK3CG, PDPK1, HNRNPF, PPP1R15B, ZNF445, NOP16, EIF4H, RAB18, TMEM127, ESPL1, VDAC1, PABPC1, SCAP, TPM4, USP11, CNOT6, MDM4, TMT1A, KIF3B
